Paper: PMC10290173
Source: Rummagene, which extracts columns of genes from supplementary tables. Genes are given as human symbols even where the study used another organism, and not in the table's order.

Column: fcell-11-1177440.pdf-13-Gene_protein
Genes (8): ATG12, ATG13, ATG16L1, ATG3, ATG5, ATG7, BECN1, SQSTM1
